Paper: PMC9649678 (part 3 of 3)
Source: Rummagene, which extracts columns of genes from supplementary tables. Genes are given as human symbols even where the study used another organism, and not in the table's order.

Column: 41467_2022_34581_MOESM6_ESM.csv--Treg
Caption: a A UMAP embedding plot of 58,**3**  Supplementary Data 3
Genes (24): CD3D, CD3E, CD3G, CD4, CD5, CTLA4, EBI3, ENTPD1, FOXP3, IL10, IL12A, IL2RA, ITGAE, IZUMO1R, LAG3, LGALS1, LRRC32, NT5E, SELL, STAT5A, STAT5B, TGFB1, TNFRSF18, TNFRSF4

Column: 41467_2022_34581_MOESM6_ESM.csv--CD8_T_Cell_Activation
Caption: a A UMAP embedding plot of 58,**3**  Supplementary Data 3
Genes (25): BTLA, CCR7, CD27, CD3E, CD40LG, CD47, CD69, CD8A, CD8B, CTLA4, EOMES, FASLG, GNLY, GZMA, GZMB, HLA-DRA, ICOS, IFNG, IL2RA, LAG3, LAMP1, PRF1, TNFRSF18, TNFRSF4, TNFRSF9

Column: 41467_2022_34581_MOESM6_ESM.csv--Anti-inflammatory
Caption: a A UMAP embedding plot of 58,**3**  Supplementary Data 3
Genes (15): CD274, CSF2, CTLA4, CXCL12, CXCL5, CXCL8, ENTPD1, FOXP3, IDO1, LGALS3, MIF, PDCD1, PTGS2, TIGIT, VEGFA

Column: 41467_2022_34581_MOESM6_ESM.csv--M1_Macrophage_Polarization
Caption: a A UMAP embedding plot of 58,**3**  Supplementary Data 3
Genes (22): CCL5, CCR7, CD14, CD40, CD68, CD80, CD86, CSF1R, CXCL10, CXCL11, CXCL9, FCGR1A, IDO1, IL1A, IL1B, IL6, IRF1, IRF5, KYNU, MARCO, PTPRC, TNF

Column: 41467_2022_34581_MOESM6_ESM.csv--M2_Macrophage_Polarization
Caption: a A UMAP embedding plot of 58,**3**  Supplementary Data 3
Genes (51): ARG1, ARG2, CCL13, CCL17, CCL18, CCL20, CCL22, CCL24, CCL4, CD14, CD163, CD200R1, CD274, CD276, CD68, CLEC7A, CSF1R, CTSA, CTSB, CTSD, EGF, FASLG, FCER2, FN1, HLA-DRA, HLA-DRB1, IL10, IL1R2, IL1RN, IL4R, IRF4, LYVE1, MARCO, MMP14, MMP19, MMP9, MRC1, MSR1, PDCD1LG2, PTPRC, TGFB1, TGFB2, TGFB3, TNFSF12, TNFSF8, VEGFA, VEGFB, VEGFC, VEGFD, VTCN1, WNT7B

Column: 41467_2022_34581_MOESM6_ESM.csv--M1_signature
Caption: a A UMAP embedding plot of 58,**3**  Supplementary Data 3
Genes (14): CCL5, CCR7, CD40, CD86, CXCL10, CXCL11, CXCL9, IDO1, IL1A, IL1B, IL6, IRF1, IRF5, KYNU

Column: 41467_2022_34581_MOESM6_ESM.csv--M2_signature
Caption: a A UMAP embedding plot of 58,**3**  Supplementary Data 3
Genes (27): CCL13, CCL18, CCL20, CCL22, CCL4, CD276, CLEC7A, CTSA, CTSB, CTSC, CTSD, FN1, IL4R, IRF4, LYVE1, MMP14, MMP19, MMP9, MSR1, TGFB1, TGFB2, TGFB3, TNFSF12, TNFSF8, VEGFA, VEGFB, VEGFC

Column: 41467_2022_34581_MOESM6_ESM.csv--prolifer_signature
Caption: a A UMAP embedding plot of 58,**3**  Supplementary Data 3
Genes (23): AURKA, BUB1, CCNB1, CCND1, CCNE1, DEK, E2F1, FEN1, FOXM1, H2AZ1, HMGB2, MCM2, MCM3, MCM4, MCM5, MCM6, MKI67, MYBL2, PCNA, PLK1, TOP2A, TYMS, ZWINT

Column: 41467_2022_34581_MOESM6_ESM.csv--cytotoxicity
Caption: a A UMAP embedding plot of 58,**3**  Supplementary Data 3
Genes (12): CST7, CTSW, GNLY, GZMA, GZMB, GZMH, IFNG, KLRB1, KLRD1, KLRK1, NKG7, PRF1

Column: 41467_2022_34581_MOESM6_ESM.csv--exhausted
Caption: a A UMAP embedding plot of 58,**3**  Supplementary Data 3
Genes (5): CTLA4, HAVCR2, LAG3, PDCD1, TIGIT

Column: 41467_2022_34581_MOESM6_ESM.csv--L2_signature
Caption: a A UMAP embedding plot of 58,**3**  Supplementary Data 3
Genes (9): AGR2, BZW1, EZR, GOLM1, KRT18, MGLL, STC2, TCIM, UGDH

Column: 41467_2022_34581_MOESM6_ESM.csv--Basal_signature
Caption: a A UMAP embedding plot of 58,**3**  Supplementary Data 3
Genes (18): A2M, APOD, APOE, CALD1, CTSC, ECRG4, FXYD3, IFI27L2, IGFBP6, KRT14, MIA, MYLK, PTN, RBP1, S100A2, SPARC, SPARCL1, TPM2

Column: 41467_2022_34581_MOESM6_ESM.csv--L1_1_signature
Caption: a A UMAP embedding plot of 58,**3**  Supplementary Data 3
Genes (17): AZGP1, FBLN5, LCN2, LTF, MMP7, NDRG2, PDZK1IP1, PI3, PIGR, PROM1, RARRES1, S100A8, S100A9, SERPINB4, SLPI, TCN1, TNFAIP2

Column: 41467_2022_34581_MOESM6_ESM.csv--population_3_signature
Caption: a A UMAP embedding plot of 58,**3**  Supplementary Data 3
Genes (16): CHI3L1, CRYAB, CXCL2, GABRP, KRT14, KRT17, MIA, MMP7, NNMT, PTN, RARRES1, SAA1, SERPING1, SFRP1, SNORC, VIM

Column: 41467_2022_34581_MOESM6_ESM.csv--CD4_CXCL13_cluster_2
Caption: a A UMAP embedding plot of 58,**3**  Supplementary Data 3
Genes (5): CCL5, CD4, CXCL13, CXCR6, KRT86
